Paper: PMC9208279
Source: Rummagene, which extracts columns of genes from supplementary tables. Genes are given as human symbols even where the study used another organism, and not in the table's order.

Column: DataSheet1.docx-0-Gene; DataSheet1.docx-1-Gene
Caption: Click here for additional data file
Genes (5): MT1A, MT1B, MT1M, MT2A, MT3
